Paper: PMC10853333
Gene lists read by software from the paper's tables and supplementary files (Rummagene). Names were converted to human gene symbols, whatever the organism studied; row order is not kept.

Column: Table1.xlsx-Sheet1-Unnamed_0
Genes (95): AHDC1, ALDH3A1, AMOT, AREG, ARHGEF19, ARHGEF37, ARRDC4, ARTN, BCAT1, CAV1, CAVIN3, CCL26, CDH26, CFB, CLCF1, CLIP2, CTSV, CYP4F12, CYSRT1, DEFB1, DHRS9, DRAP1, DUOXA1, DUOXA2, DUSP4, ECH1, EDC3, EFEMP1, EFNB2, EGR1, ELOVL5, ENC1, EREG, FA2H, FABP4, FLG, FOS, GAST, GPAT3, HBEGF, IFFO2, ISYNA1, ITGB6, ITGB7, ITLN1, JUN, KLK10, KRTDAP, LGALS7, LGALS7B, LGR4, LGR6, LIF, LIPG, LXN, LYPD2, MBOAT2, MMP7, MYBL2, NINJ1, NQO1, OLFML2A, OSGIN1, PADI2, PGAM2, PHGR1, PHLDA1, PLA2G4E, PRR9, RARA, RNF224, S100A2, S100A8, S100A9, SERPINB7, SH3RF2, SIAH2, SLC20A1, SLC2A1, SLC37A2, SPRR1B, SPRR2A, SPRR3, SREBF1, SUSD6, TGM5, TIPARP, TM4SF1, TMEM45B, TMT1A, TP63, TPRA1, TSPAN15, TSPAN3, VSNL1
